Paper: PMC10796097
Source: Rummagene, which extracts columns of genes from supplementary tables. Genes are given as human symbols even where the study used another organism, and not in the table's order.

Column: AD-15-1-245-s.pdf-1-Antigen
Genes (26): CCR7 CD14 CD163 CD19 CD1C CD24 CD33 CD4 CD68 CD80 CD86 CD8A CXCR3 FCGR1A FUT4 IL10 IL3RA IL6 IL7R ITGAM ITGAX LAG3 MRC1 NCAM1 PTPRC TNF
